Paper: PMC2776718
Gene lists read by software from the paper's tables and supplementary files (Rummagene). Names were converted to human gene symbols, whatever the organism studied; row order is not kept.

Column: v1.xml-Table_1-Symbol
Genes (23): BMPR1A, ERBB2, BMPR1B, TGFB1, BMP15, BMP7, TGFBR1, BMP3, EFNB2, BMPR2, EPHB1, ERBB4, TGFB2, EPHA4, NRG1, EPHB6, EPHB4, EGFR, BMP5, EPHB3, TGFB3, BTC, EPHB2
